Gene lists read by software from the paper's tables and supplementary files (Rummagene). Names were converted to human gene symbols, whatever the organism studied; row order is not kept.

Genes (12): CLCN7, CTSK, CXCL12, CXCR4, GAPDH, GSDMD, NFATC1, NLRP3, S1PR1, S1PR2, SPHK1, SPNS2
Column: supplementary_material_for_publication_ziag169.docx-0-Gene_Name

Paper: PMC13744740
